Paper: PMC6189064
Gene lists read by software from the paper's tables and supplementary files (Rummagene). Names were converted to human gene symbols, whatever the organism studied; row order is not kept.

Column: 41398_2018_272_MOESM3_ESM.xlsx-Sheet1-Unnamed_1
Caption: In family 1, 96 variants in 48 genes were identified (Fig. 2, Supplementary Tables **3**)  Supple_table_3
Genes (40): ANGPT4 C9orf85 CADM2 CD80 CDH20 CRMP1 CTNNA3 DDX51 EPHA7 EYS FBXO44 FER GPR155 GRM7 IQGAP2 KCNQ5 MALRD1 MEF2C METAP1D MKLN1 MTUS2 NKAIN2 PCDH15 PIGN PLD5 PODXL RAB17 RBFOX2 RELCH ROR2 SLC1A1 SMYD3 SV2C TMCC1 TMTC1 TUT4 UBAP1 ULBP1 ZBTB7C ZFYVE9

Column: 41398_2018_272_MOESM5_ESM.xlsx-Sheet1-Supplementary_Table_5_Brief_description_of_the_causal_genes_in_Family_2_93_variants_in_41_genes
Caption: in family 2, 93 variants in 41 genes were detected (Fig. 2, Supplementary Tables **5**)  Supple_table_5
Genes (31): ALDH1A3 ALK BHMT CA10 DMGDH GAB1 GREB1 INPP4B LRRK1 MCTP2 MFHAS1 MMS19 MPP7 MRPS28 MYLK4 NEGR1 PCSK4 PTGER3 PTPRG RAI14 RBFOX1 SDC1 SEC63 SH3PXD2B SLIT3 SNTG2 SORBS2 STK10 VWA8 WWC1 ZHX2
